Paper: PMC8529724
Source: Rummagene, which extracts columns of genes from supplementary tables. Genes are given as human symbols even where the study used another organism, and not in the table's order.

Column: 12943_2021_1430_MOESM9_ESM.docx-7-Gene
Caption: 37 pmCRC patients and established 14 pmCRC PDX models from 10 patients (see Table **S1**)  Additional file 9: Table S1. pmCRC patient cohort characteristics. Table S2. Compound concentrations and application for preclinical treatment. Table S3. PDX treatment response (T/C). Table S4. PD3D treatment response (viability at Cmax). Table S5. PD3D treatment response (IC50). Table S6. Ratios and correlations of pmCRC sample types. Table S7. Comparison of identified CRC-related polymorphisms in the transcriptome of patient metastases and derived models. Table S8. In silico analysis of transcribed polymorphisms in patient metastases for prediction of therapy response. Table S9. Comparison of commonly mutated genes in CRC and its metastases. Table S10. Matched predictive biomarkers of respective drug treatment. Table S11. Matched predictive sequence variants for treatment response in pmCRC. Table S12. Validation of improved response of pmCRC models to combination therapy with PARP inhibitors
Genes (56): KIT BRD4 CDK12 BRCA1 CDKN1B FGFR2 TP53 CDK6 CDKN2A RSPO2 ERRFI1 CDKN1A MITF TSC2 FCGR1A NRAS EZH2 FLT3 BAP1 PIK3CA EPHA3 ZNRF3 ERBB4 ERBB2 NOTCH2 PIK3R1 ATR ERCC2 GNAS ALK RNF43 RET MTOR IDH1 KRAS ERBB3 PDGFRA SMO BRCA2 PTCH1 TMPRSS2 ABL1 KDR NOTCH1 PDGFRB JAK2 CCND3 TSC1 MDM4 EGFR AURKA ATM ROS1 AR APC BRD3

Column: 12943_2021_1430_MOESM9_ESM.docx-8-Gene
Genes (28): MAP2K1 NF1 ERBB3 KRAS RNF43 NTRK2 HRAS FBXW7 ERBB2 APC TSC1 EGFR RAF1 SMAD4 AKT1 MET CTNNB1 BRAF BRCA2 GNAS PIK3R1 BRCA1 TP53 PIK3CA ATM TSC2 MTOR PTEN

Column: 12943_2021_1430_MOESM9_ESM.docx-9-5-FU
Genes (41): IGF2BP1 ABHD12B VGLL1 DSG3 SOSTDC1 DMBT1 HSD3B1 C6orf15 MYH4 PCDHGB2 CYP2W1 CYP4X1 SLC30A10 CLDN10 EPOP FOLR1 SLITRK6 SFTA2 BAMBI MUC15 BMP7 HACD1 PALM3 CITED4 PTK7 SLC7A5 KRT6A IL36RN OTX1 KLK7 KRT17 ERP27 FAM3B FRMPD1 GPC2 MACROH2A2 ATP6V1C2 TMPRSS11E ADGRF4 FOXH1 UNC93A

Column: 12943_2021_1430_MOESM9_ESM.docx-10-5-FU
Genes (74): FBXO7 GSDMB SLC38A10 ZACN ZCCHC14 MAVS PGM3 WASHC2C SLC28A2 RILPL1 TP53I3 TRIM47 SUCLG2 BCAS1 PUS7L MTERF4 MIIP ZWILCH KLC2 FBXO3 TOMM34 AFMID FANCA IQCK QRICH1 DHX37 PODXL USP31 TCF25 MC1R ASCC3 WWC1 CCDC50 ABCB1 AKIP1 GSDMA SH3BP1 UBE3D KRAS METTL2B STK31 IFT54 HELZ2 USP19 MUC20 LRR1 MICAL1 NAA40 TTC3 FARP1 SMPD2 TBC1D16 ZNF721 STK40 RMND5B DHX57 TMEM132A SENP7 PPP1R15A RNF123 MEAK7 SKAP2 NDOR1 ZNF358 ZNF417 IRAK4 CLRN3 FASTKD4 RLF ZNF285 TMPRSS2 SART3 NRBP2 RNF43

Column: 12943_2021_1430_MOESM9_ESM.docx-10-Trametinib
Genes (69): VSIG10 TNS3 NCEH1 LAMA5 PATJ MATN2 SUMF1 CLCN7 SEMA4D NOL10 PTPN12 ERCC6L2 COG2 AGFG2 UNC50 TOPBP1 CKAP2 MRPS2 DEF8 INPP4A TBC1D13 FANCA IL17RC BAZ2B EFHB GPN2 ALDH3A1 POLL ARHGEF10L THAP12 KIF16B NOB1 TAF11 SEL1L ASCC3 SUCLG2 LAMC2 ZC3HC1 ARFGAP2 ZNF333 STOX1 NAAA BRD8 ERICH1 MROH1 UTP6 SLC25A27 WWOX CCSER2 LIG4 CROCC SPOUT1 EML3 ZNF638 TBC1D8 FHIP1B FREM1 ZFP91 TUBGCP3 TMF1 C2CD2L BBS12 CCPG1 PLEKHM2 ADGRG1 HSD3B1 NDFIP2 RFX5 PCSK9

Column: 12943_2021_1430_MOESM9_ESM.docx-11-Biomarker_Pat_TPM
Genes (14): SLC30A10 MACROH2A2 FOXH1 ADGRF4 SLC7A5 CYP4X1 PCDHGB2 ATP6V1C2 TMPRSS11E BAMBI ERP27 SFTA2 EPOP IL36RN
